Paper: PMC4656807
Source: Rummagene, which extracts columns of genes from supplementary tables. Genes are given as human symbols even where the study used another organism, and not in the table's order.

Column: mmc1.xlsx-Sheet1-Gene_Symbol
Caption: their loss somehow confers a selective survival advantage in the R175H mutant tumor cells (**Suppl. Table 1**)  Supplemental Table 1This table summarizes the genes that are deleted in the copy number loss of chromosome 9 (9q22.1-9q31.1) in all HGSCs expressing the R175H mutations
Genes (74): ALG2, ANKS6, ANP32B, AOPEP, ASPN, AUH, BARX1, BICD2, CARD19, CCDC180, CDC14B, CENPP, CKS2, COL15A1, CORO2A, CTSV, DIRAS2, ECM2, ERCC6L2, ERP44, FAM120A, FAM120AOS, FANCC, FBP1, FBP2, FGD3, FOXE1, GABBR2, GADD45G, GALNT12, HABP4, HEMGN, HSD17B3, IARS1, IPPK, NANS, NCBP1, NFIL3, NINJ1, NOL8, NR4A3, NUTM2F, NUTM2G, OGN, OMD, PHF2, PRXL2C, PTCH1, PTPDC1, ROR2, SEC61B, SECISBP2, SEMA4D, SHC3, SLC35D2, SLC71A2, SPTLC1, STX17, SUSD3, SYK, TBC1D2, TDRD7, TGFBR1, TMOD1, TRIM14, TRMO, TSTD2, WNK2, XPA, ZNF169, ZNF367, ZNF484, ZNF510, ZNF782
